Source: Rummagene, which extracts columns of genes from supplementary tables. Genes are given as human symbols even where the study used another organism, and not in the table's order.

Genes (66): A1BG A2M AGT AHSG ALB AMBP APOA1 APOA2 APOA4 APOB APOC1 APOC3 APOD APOF APOH APOM ATRN AZGP1 BCHE C1QA C2 C4BPA C4BPB CD14 CLU CP CPB2 CPN1 CRTAC1 F12 F13A1 F13B F2 F9 FBLN1 GC GPLD1 GSN HABP2 HPX HRG ITIH1 ITIH2 KLKB1 KNG1 KRT18 LCAT PLG PLTP PON1 PROS1 RBP4 SELENOP SERPINA10 SERPINA4 SERPINA6 SERPINA7 SERPINC1 SERPIND1 SERPINF1 SERPINF2 SERPING1 TF TTR VILL VTN
Column: 12931_2025_3377_MOESM1_ESM.docx-0-Unnamed_1

Genes (67): AFM AHSG AK2 ALB APOA1 APOA2 APOA4 APOH ATRN BCHE BPIFB1 C2 C3 C7 C8B C8G C9 CFH CLEC3B CLU CNDP1 CRP F13A1 F13B F2 F7 FBLN1 GC GPLD1 GSN HABP2 HGFAC HRG ICOSLG ITIH1 ITIH2 KNG1 LAMP2 LYVE1 ORM1 ORM2 PGLYRP2 PLG PROS1 RBP4 S100A8 S100A9 SAA1 SAA2 SCGB3A1 SELENOP SERPINA3 SERPINA4 SERPINA6 SERPINA7 SERPINC1 SERPIND1 SERPINF1 SERPINF2 SFTPB SH3BGRL TF TTR VASN VILL VTN WARS1
Column: 12931_2025_3377_MOESM1_ESM.docx-1-Unnamed_1

Paper: PMC12548219
